Gene lists read by software from the paper's tables and supplementary files (Rummagene). Names were converted to human gene symbols, whatever the organism studied; row order is not kept.

Genes (1238): ABCA1, ABCA9, ABCB5, ABCG4, ABHD12B, ABHD14A, ABI3, ABRACL, ACBD7, ACE, ACKR4, ACOD1, ACOT13, ACOT4, ACP3, ACP5, ACSBG1, ACSL5, ACTG2, ADAM33, ADAM8, ADAMTS12, ADAMTS17, ADAMTS2, ADAMTS3, ADAP2, ADCY8, ADCYAP1R1, ADGRB3, ADGRG5, ADGRV1, ADH1C, ADORA2A, ADORA3, AEBP1, AGR2, AGR3, AHNAK2, AK6, AK7, AK8, AK9, AKAP14, AKAP5, ALDH1A1, ALDH3B2, ALDOB, ALMS1, AMDHD1, AMPD1, ANGPT1, ANGPTL7, ANKEF1, ANKRD1, ANKRD42, ANKRD66, ANKS1B, ANLN, AOAH, AOC3, APBB1IP, APCDD1L, APOB, APOD, AREG, ARHGAP15, ARHGAP19, ARHGAP25, ARHGAP39, ARHGAP45, ARHGEF1, ARHGEF26, ARHGEF3, ARL4C, ARL6, ARMC2, ARMC3, ARRDC2, ASAP3, ASB2, ASIC2, ASIC5, ASPHD1, ATCAY, ATP10D, ATP6V0A4, ATP6V0D2, ATP8A2, AURKB, B2M, B3GALT5, B3GAT2, BASP1, BBS12, BBS4, BBS9, BCHE, BCL11B, BCL2A1, BCL2L14, BDKRB1, BEND4, BEST1, BICD1, BIN2, BLK, BMF, BMP8A, BMX, BPIFB6, BRCA1, BRSK1, BSND, BTBD19, BTK, BTN1A1, C1QA, C1QB, C1QC, C1QTNF12, C1QTNF8, C1R, C3, C4A, CA10, CA13, CA4, CACNA1E, CACNA1I, CADM2, CALCA, CALCR, CALHM6, CAMK4, CAMKK1, CAPN14, CAPS2, CAPSL, CARD11, CARD9, CARMIL2, CASP8, CBL, CBY1, CCDC112, CCDC148, CCDC157, CCDC160, CCDC166, CCDC169, CCDC17, CCDC170, CCDC181, CCDC27, CCDC40, CCDC57, CCDC60, CCDC78, CCDC83, CCDC85C, CCDC89, CCDC92, CCL1, CCL17, CCL19, CCL26, CCL4, CCL5, CCN3, CCN5, CCNA1, CCNG2, CCNO, CCR2, CCR5, CCR7, CCR8, CCS, CD109, CD180, CD1B, CD1C, CD226, CD24, CD244, CD247, CD28, CD300LG, CD38, CD3D, CD3E, CD4, CD40LG, CD48, CD5, CD6, CD7, CD72, CD74, CD83, CD86, CD8A, CD8B2, CDC14B, CDC20B, CDHR4, CDKL1, CDS1, CENPM, CEP126, CEP41, CEP78, CFAP100, CFAP119, CFAP126, CFAP144, CFAP161, CFAP206, CFAP221, CFAP263, CFAP43, CFAP44, CFAP45, CFAP57, CFAP58, CFAP65, CFAP69, CFAP77, CFAP92, CFAP99, CFH, CHAD, CHL1, CHODL, CHRNA10, CHRNA7, CHST9, CHTF18, CIITA, CITED4, CLCA2, CLDN10, CLDN19, CLDN7, CLEC17A, CLEC5A, CLGN, CLIC2, CLIC6, CLSTN2, CLXN, CMBL, CMTM8, CNMD, CNN2, CNP, CNR1, CNTLN, CNTN5, CNTNAP1, COCH, COL10A1, COL12A1, COL14A1, COL16A1, COL1A1, COL1A2, COL2A1, COL5A1, COL8A1, COL8A2, COL9A1, COL9A2, COL9A3, COQ2, CORO1C, CP, CPEB1, CPXM1, CPZ, CRLF2, CRTAM, CRYBG2, CSF1R, CSF2RA, CSF2RB, CSF3R, CSMD1, CSMD3, CSRP2, CST7, CSTA, CTSA, CTSB, CTSC, CTSH, CTSS, CTSZ, CX3CR1, CXCL13, CXCR4, CXCR5, CYBB, CYFIP2, CYP2C18, CYRIA, CYSLTR2, CYTH1, CYTH4, CYTIP, DAPP1, DAW1, DBN1, DCDC2B, DCLK3, DCSTAMP, DDX11, DDX4, DEF6, DEUP1, DGKG, DIXDC1, DLEC1, DLGAP2, DLGAP5, DMBT1, DNAAF11, DNAAF19, DNAAF2, DNAAF6, DNAH1, DNAH10, DNAH12, DNAH3, DNAH5, DNAI1, DNAI2, DNAI3, DNAI7, DNAJB13, DNAJB5, DNAL1, DNASE2B, DNER, DOC2B, DOCK10, DOCK2, DOCK8, DOK1, DOK2, DOK6, DPP6, DRAM1, DRC1, DRC10, DRC11, DRC12, DRC2, DRC3, DRC5, DRC7, DRC8, DRC9, DTHD1, DTX3L, DUOXA2, DUSP15, DUSP4, DUSP5, DYDC2, DYNC1I1, DYNC2H1, DYNLRB2, DYNLT1, DYTN, DZANK1, ECT2, EDA, EDIL3, EFCAB10, EFCAB11, EFCAB5, EFHC1, EFHC2, EFHD1, ELF5, ELL2, EMILIN3, ENKUR, ENO4, ENPP3, EPHA10, EPHA7, ERICH3, ERMN, ESYT3, EVA1B, EVI2A, EVPL, EZR, F10, FA2H, FABP9, FADS1, FAIM2, FAM107A, FAM149A, FAM161A, FAM169A, FAM221A, FAM81A, FAM81B, FANCA, FANCE, FANCI, FAT3, FBLIM1, FBLN7, FBN2, FBN3, FBP1, FBXO15, FBXO16, FBXO32, FBXO39, FBXO5, FBXW10B, FCER1G, FCER2, FCN2, FEN1, FES, FFAR4, FGB, FGF1, FGF14, FGF18, FGF2, FGF9, FIBIN, FLVCR2, FMNL1, FMOD, FNDC1, FNDC9, FOLR1, FOXA2, FOXC1, FOXG1, FOXJ1, FOXM1, FOXN4, FOXO6, FRMPD2, FRZB, FSIP1, FSTL5, FUT7, FYB1, FZD3, GABRA4, GABRP, GALNT6, GAR1, GAS2L3, GATA3, GATM, GBP1, GBP7, GDA, GDPGP1, GFI1, GFOD1, GFRA1, GFRA2, GFRA3, GGA2, GGT7, GJB6, GLI1, GLIS1, GLRX, GLYCTK, GMFB, GMIP, GNAZ, GNG12, GNLY, GPC3, GPR132, GPR141, GPR171, GPR174, GPR35, GPR65, GPR87, GPT2, GRAP2, GRAPL, GRIK4, GRIN3A, GRIP1, GRM1, GRM3, GSG1L, GSTA3, GSTA4, GSTO2, GUCY2D, H2BC17, HAAO, HAVCR1, HCK, HCLS1, HEBP2, HECTD2, HEY2, HHEX, HHIP, HIF3A, HLA-DMA, HMCN1, HMOX1, HOMER3, HPGDS, HPSE, HR, HSD17B2, HSPB9, HTR1B, HTR7, HYDIN, ICOS, ID4, IFI30, IFI6, IFIT5, IFITM5, IFT140, IFT172, IFT22, IFT25, IFT43, IFT46, IFT56, IFT81, IGSF1, IGSF6, IGSF9B, IKZF1, IKZF3, IL10RA, IL12RB1, IL12RB2, IL13RA2, IL17RA, IL18R1, IL1B, IL1R2, IL20RA, IL20RB, IL21R, IL22RA2, IL2RA, IL2RB, IL2RG, IL36R, IL4I1, IL7R, IL9R, INCENP, INPP5D, INPPL1, IPCEF1, IQCE, IQCH, IQCM, IQUB, IRAG2, IRAK1BP1, IRF1, IRF5, IRX1, ITGA3, ITGA4, ITGAD, ITGB2, ITGB8, ITGBL1, ITPRID1, JAK3, JAKMIP2, JAML, JCHAIN, KATNAL2, KATNB1, KATNIP, KAZALD1, KCNC4, KCNG1, KCNH7, KCNIP4, KCNK13, KCNQ4, KCNRG, KCTD19, KCTD21, KIAA0319, KIAA0825, KIAA1549L, KIF15, KIF18B, KIF1A, KIF21B, KIF24, KIF27, KIF4B, KIF5C, KIF6, KIF9, KLHL6, KMO, KNDC1, KPNA2, KRT13, KRT14, KRT17, KRT222, KRT24, KRT40, KRT5, KRT6A, KY, LAG3, LAMA1, LAMB3, LAMB4, LAPTM4B, LAPTM5, LAT2, LCA5, LCA5L, LCK, LCP1, LCP2, LDLRAD1, LIG1, LIPA, LIPI, LPAR3, LPAR5, LPAR6, LPO, LPXN, LRAT, LRFN2, LRGUK, LRP2, LRP8, LRRC18, LRRC46, LRRC49, LRRC4C, LRRC56, LRRC72, LRRIQ1, LRRTM1, LRRTM4, LSM7, LTA4H, LY6E, LY96, LYG2, LYN, LYPD6B, LZTFL1, MADCAM1, MAFA, MANEAL, MAP1B, MAP1LC3C, MAPK10, MAPK12, MAPK15, MARCO, MARVELD3, MAST3, MAT1A, MATK, MATN1, MATN3, MCOLN2, MDH1B, MECR, MEGF11, MEIG1, MFAP3L, MFNG, MFSD12, MGAM, MGAT4C, MGAT4D, MICA, MICAL1, MID1IP1, MISP, MKI67, MLKL, MMEL1, MMP10, MMP3, MMP7, MMP9, MOGAT2, MOK, MORN2, MORN3, MORN5, MOV10, MOV10L1, MPZ, MST1, MTNR1B, MUC13, MUC4, MXD3, MYCBP, MYH15, MYO1F, MYO1G, MYO5C, MYOZ3, NAAA, NANOS1, NBEA, NCAM2, NCAPD3, NCAPH, NCF2, NCF4, NCKAP1L, NDC80, NDNF, NDST4, NECAB1, NEK10, NEK5, NEURL2, NEXMIF, NFAM1, NHSL1, NIM1K, NIPAL4, NKAIN2, NKIRAS1, NKX6-1, NLRC3, NLRC5, NMB, NME1, NMNAT3, NMRAL1, NMUR2, NOS2, NOX1, NPL, NPNT, NPTX2, NPY2R, NRCAM, NRIP2, NRROS, NSUN7, NTM, NTMT2, NTN1, NTN3, NTRK3, NUP210L, ODAD2, ODAD4, ODF2L, OLFM4, ONECUT3, OPN1LW, OPRL1, ORC1, OSBPL6, OTULINL, OVCH1, P2RX5, P2RX6, P2RX7, P2RY10, P2RY13, P2RY14, P2RY6, P2RY8, P4HA3, PACRG, PAK5, PAPLN, PARM1, PARP14, PARVG, PATL2, PAX3, PAX5, PCDH15, PCDH9, PCK1, PCSK4, PCSK5, PCYT1B, PDC, PDCD1, PDCD1LG2, PDGFRL, PDK4, PEBP4, PENK, PEX11G, PFKFB3, PFN4, PGBD5, PHACTR3, PI15, PIGR, PIH1D2, PIK3CD, PIK3R5, PIMREG, PINLYP, PJVK, PKD2L2, PKP1, PLA1A, PLA2G7, PLAC8L1, PLAU, PLBD1, PLCB2, PLCB4, PLCG2, PLCH1, PLCXD1, PLCXD2, PLD4, PLD5, PLEK, PLEKHD1, PLEKHG7, PLK1, PLPP7, PLPPR1, PLSCR5, PLXNC1, PMAIP1, PMVK, POPDC1, POSTN, POU1F1, PP2D1, PPFIA2, PPIC, PPIL6, PPP1R42, PPP4R4, PPT1, PRAM1, PRCP, PREX1, PRICKLE2, PRIMA1, PRKCB, PRL, PRR11, PRR29, PSAP, PSTPIP1, PSTPIP2, PTAFR, PTCHD3, PTH, PTK2B, PTN, PTPN22, PTPN6, PTPN7, PTPRC, PTPRZ1, PVALB, QSOX2, R3HDML, RAB36, RAB39A, RAB3IP, RAB44, RAC2, RAD51, RADIL, RAPGEFL1, RARRES1, RASAL1, RASAL3, RASGEF1B, RASGRP1, RASL10B, RASSF10, RASSF2, RASSF5, RD3, REEP6, REG1A, RELN, RELT, RETREG1, RFTN1, RFX2, RFX3, RGS1, RGS18, RGS19, RGS6, RGS9, RHOF, RHOH, RHOV, RHPN1, RIBC1, RIN3, RIPOR2, RNASE6, RNASET2, RNF182, RNF213, ROBO1, ROBO2, ROPN1L, RP1, RPGRIP1L, RPL3L, RRM2, RSPH1, RSPH14, RSPH3, RSPH9, RTN4R, RUBCNL, RUNX3, S100A12, S100A16, S100B, S1PR4, SACK1D, SAMD9L, SAMSN1, SASH3, SATB1, SAXO2, SCD5, SCEL, SCN1A, SCN3B, SCN8A, SCNN1B, SCNN1D, SCUBE2, SCX, SDR42E2, SDSL, SEC14L5, SELE, SERPINA10, SERPINB1, SERPINB12, SERPINC1, SERPINE2, SERPINF2, SFRP1, SFTPA1, SFTPA2, SGO1, SGPL1, SH2D1A, SH2D1B, SH2D6, SH3BP1, SHISA3, SKAP1, SLA, SLA2, SLBP, SLC12A2, SLC16A12, SLC17A5, SLC1A1, SLC1A6, SLC22A3, SLC23A1, SLC24A2, SLC24A4, SLC26A11, SLC27A6, SLC29A3, SLC2A11, SLC2A5, SLC2A6, SLC2A9, SLC34A1, SLC35F1, SLC37A2, SLC46A2, SLC4A8, SLC51A, SLC5A8, SLC6A2, SLC7A11, SLC8A1, SLC8A3, SLC9A5, SLC9A9, SLCO1B1, SLITRK6, SMAD7, SMAP2, SMC2, SMPD3, SNAP91, SNTG1, SNTN, SNX20, SOCS1, SOCS3, SOD3, SORCS2, SORL1, SPA17, SPACA9, SPAG16, SPAG17, SPAG5, SPAG6, SPARC, SPATA17, SPATA18, SPATA6, SPEF2, SPHKAP, SPI1, SPIC, SPINK4, SPINK5, SPIRE1, SPOCK1, SPOCK3, SPTBN5, SPTSSB, SRCIN1, SRPX2, ST8SIA4, STAP1, STAT1, STAT4, STING1, STK10, STK32A, STK32C, STMN3, STOML3, STS, STX11, STX3, STYXL1, SUSD3, SUSD4, SVOPL, SYCE3, SYK, SYNE1, SYNGR3, SYPL1, SYT1, SYT12, SYT14, SYTL5, TACC3, TAF4B, TAGAP, TAL1, TAP1, TAPBP, TARP, TASL, TBC1D32, TBX21, TBXAS1, TBXT, TCF24, TCF7, TDRD1, TEKT1, TEKT2, TEKT3, TENM2, TERT, TESPA1, TF, TFEC, TGFB1, TGM4, THBS4, THEMIS, THEMIS2, THRSP, THSD4, TIMD4, TIPE1, TK1, TKFC, TLR4, TLR7, TMC1, TMEFF2, TMEM106C, TMEM127, TMEM130, TMEM132B, TMEM138, TMEM140, TMEM156, TMEM158, TMEM196, TMEM200A, TMEM213, TMEM216, TMEM234, TMEM268, TMEM67, TMEM71, TMPRSS6, TMPRSS7, TMSB15B, TMSB4X, TMTC1, TNFAIP6, TNFRSF18, TNFRSF1B, TNFRSF25, TNFRSF4, TNFRSF6B, TNFRSF8, TNFSF11, TNFSF13B, TNFSF15, TNFSF8, TNIP2, TNIP3, TNMD, TNNI3K, TOGARAM2, TOP2A, TOX3, TP73, TPPP3, TPTE, TRAF1, TRAIP, TRANK1, TRAT1, TREM2, TRH, TRIM9, TRIP13, TRPA1, TSFM, TSGA10, TSNAXIP1, TSPAN19, TSPAN8, TTC12, TTC29, TTC34, TTLL1, TTLL2, TTLL5, TUB, TUBA1A, TVP23A, UBAP2, UBASH3A, UBE2S, UBXN10, UCHL1, UGT1A1, UHRF1, UNC119, UNC13B, UNC13D, UNC5C, UNC79, UNC93A, UNG, USH1C, USP35, USP43, VAMP2, VCAM1, VGLL1, VIPR1, VNN2, VSIG4, VWA3A, VWC2, VWC2L, VWCE, WDPCP, WDR17, WDR27, WDR54, WHRN, WIF1, WNT1, WNT2, WNT6, XCL1, XKR4, YJEFN3, ZAP70, ZBBX, ZBTB7C, ZC2HC1C, ZFAND5, ZFP2, ZMYND10, ZNF831, ZP1, ZP4
Column: 705_2021_5322_MOESM3_ESM.xlsx-Sheet1-Gene-symbol
Caption: Supplementary file3 (XLSX 71 KB)

Genes (806): AANAT, ABCA4, ABCB5, ABCC2, ABRA, ABRACL, ACOD1, ACSM4, ACTB, ACTBL2, ACTG2, ADAM19, ADAM8, ADAMTS1, ADAMTS4, ADAP2, ADAR, ADCY7, ADGRD2, ADGRG5, ADGRV1, ADM, ADORA3, AGR2, AGTR1, AHNAK2, ALDH1L2, ALDOB, ALOX5, AMH, ANGPT1, ANGPTL7, ANKDD1A, ANKRD1, ANXA10, AOAH, APAF1, APOB, AQP4, AQP5, ARF4, ARF6, ARHGAP15, ARHGAP45, ARHGEF18, ARHGEF39, ARID5A, ARL2BP, ARMC5, ARRDC1, ART1, ASB10, ASB18, ASB4, ASPA, ASPG, ASPNAT, ATCAY, ATP10B, ATP6V0A4, ATP6V1G3, ATP8A1, B2M, B3GALT5, B3GNT7, B4GALNT4, B4GALT6, BAK1, BANK1, BASP1, BATF3, BCAP29, BCL11B, BCL2A1, BCL2L14, BCO1, BDKRB1, BEST1, BGLAP, BICDL1, BIN2, BIRC3, BLK, BNC1, BPIFB6, BTK, BTN1A1, C1QA, C1QB, C1QC, C1QTNF8, C1R, C1S, C3, C4A, CA8, CACNA1E, CACNA1G, CACNB2, CACNG5, CALCA, CALCOCO2, CALHM6, CAMKK2, CAPN14, CARD11, CARD8, CASKIN1, CBY2, CCDC122, CCDC141, CCK, CCL1, CCL17, CCL19, CCL26, CCL4, CCN5, CCR2, CCR7, CCR8, CD14, CD1B, CD1C, CD226, CD244, CD247, CD274, CD28, CD300LG, CD38, CD3D, CD3E, CD4, CD40LG, CD48, CD5, CD6, CD7, CD72, CD74, CD79B, CD83, CD86, CD8A, CD8B2, CD9, CDC20B, CDC6, CDCA7, CDH23, CDH3, CDK2AP2, CEBPB, CENPO, CENPP, CFAP92, CFH, CH25H, CHAC1, CHL1, CHRDL2, CHRNA1, CHRNA4, CHTF8, CIITA, CILP, CIMIP4, CITED4, CLCA1, CLCA2, CLDN10, CLDN19, CLDN7, CLEC17A, CLEC19A, CLEC5A, CLIC2, CLSTN2, CLYBL, CMBL, CMPK2, CMTM6, CMTR1, CNN2, CNP, CNTNAP2, COL20A1, COL24A1, CPNE7, CRLF2, CRP, CRTAC1, CRTAM, CRYAB, CRYBB2, CRYGS, CSF2RA, CSF2RB, CSF3R, CSTA, CTLA4, CTSC, CTSS, CX3CR1, CXCL13, CXCL14, CXCR1, CXCR4, CXCR5, CYBB, CYFIP2, CYP1B1, CYRIA, CYSLTR2, CYTH4, CYTIP, CYYR1, DACH1, DALRD3, DCSTAMP, DDX4, DDX60, DENND2D, DHX58, DMBT1, DMGDH, DNAJC13, DNASE1L3, DOCK2, DOCK8, DPYSL4, DRAM1, DRC12, DTX3L, DUOX1, DUOXA2, DUSP4, DUSP5, EFHD1, EGLN3, EGR3, EIF2AK2, ELFN2, ELMOD1, EMILIN3, ENDOV, ENPP3, EOMES, EPHA2, EPS8, EPYC, ERAP1, ESR2, ETV7, EVI2A, EXOC3L1, F10, F2RL1, FABP7, FAM180B, FANCA, FANCE, FCER1G, FCER2, FEN1, FGF12, FHL2, FHL3, FKBP1B, FMNL1, FNDC7, FNDC9, FOSL2, FOXG1, FRK, FRMPD4, FSHR, FYB1, GABRA5, GABRB3, GADD45B, GAL, GALNT6, GATM, GBE1, GBP1, GBP7, GCH1, GCNT2, GDA, GDPD4, GFI1, GFRA1, GGT5, GIMAP1-GIMAP5, GIMAP6, GJB1, GLRX, GNLY, GPR132, GPR141, GPR171, GPR174, GPR183, GPR20, GPR35, GPR55, GPR65, GPR87, GRAP2, GRAPL, GRIA1, GRIN3B, GRK4, GRPR, GSC, HAAO, HACD4, HBEGF, HCLS1, HELZ2, HIVEP3, HMOX1, HOXB5, HPD, HPSE, HTR1D, ICOS, IFI27L2, IFI30, IFI35, IFI6, IFIH1, IFIT5, IFITM5, IFNAR1, IFNW1, IGF2BP3, IGSF1, IKZF1, IKZF3, IKZF4, IL10RA, IL10RB, IL12B, IL12RB1, IL13RA2, IL15RA, IL18, IL18R1, IL18RAP, IL1B, IL1R2, IL20RA, IL21R, IL22, IL22RA2, IL2RA, IL2RG, IL4I1, IL6, IL7R, IL9R, INPP5D, INPP5J, INPPL1, IRF4, IRF5, IRF7, IRF8, IRF9, ISL2, ISLR2, ITGA3, ITGA4, ITGB2, JAK3, JAKMIP1, JAML, JCHAIN, KAZN, KCNA3, KCNA4, KCNK4, KCNN1, KCNQ4, KIF18B, KIF21B, KIF5C, KLHL10, KLHL6, KPNA7, KPTN, KRT14, KRT17, KRT5, KRT6A, LAG3, LAMB3, LAPTM5, LCK, LCP1, LCP2, LGALS2, LIG1, LIPA, LIPI, LITAF, LOC102724197, LOXHD1, LPAR5, LPXN, LRFN5, LRP3, LRP8, LRRC14B, LRRC8D, LRTM2, LSM4, LUZP2, LY6E, LY96, LYG2, LYN, LYSMD4, MADCAM1, MAP3K6, MAP3K8, MARCO, MATK, MB, MBLAC2, MCM3, MCM5, MCOLN2, MECR, METTL4, MEX3A, MFNG, MFSD2A, MICA, MICAL1, MINDY3, MITD1, MLKL, MLNR, MLXIPL, MMP3, MMP7, MMP9, MOV10, MPZ, MST1, MST1R, MSX2, MT-ND4, MTF2, MTNR1B, MUC13, MUTYH, MX1, MXD1, MXI1, MYC, MYD88, MYO1F, MYO1G, MYO3A, MYOZ3, NAAA, NACC2, NANP, NBEAL2, NBN, NCF2, NCF4, NCKAP1L, NDST4, NEK3, NEURL1, NID1, NKAIN1, NLGN4Y, NLRC3, NLRC5, NMB, NMI, NMUR2, NOCT, NOX1, NPPC, NR4A3, NRG1, NRROS, NSG1, NSG2, NT5C1B, NT5C3B, NTM, NTS, NXNL1, OASL, OGFR, OLFML1, OPN4, ORC1, OSCP1, OTUD4, P2RX7, P2RY10, P2RY13, P2RY4, P2RY6, P2RY8, P4HA3, PAAF1, PANX2, PARP12, PARP14, PARP9, PARVG, PATL2, PAX1, PAX5, PCK1, PCLO, PCSK9, PDCD1, PDCD1LG2, PDE3B, PDE6G, PDZD7, PDZK1IP1, PENK, PEX5L, PFKFB1, PFKFB3, PFKP, PHACTR3, PHLDA2, PI15, PIK3AP1, PIK3R5, PINLYP, PLA2G2E, PLAC8L1, PLAU, PLCB2, PLCXD1, PLD4, PLD6, PLEK, PLIN5, PLP1, PLS1, PLSCR1, PMAIP1, POLE, PPARG, PPM1H, PPM1J, PPP1R14D, PPP1R1B, PRAM1, PRDM1, PRDX1, PRKCB, PROKR1, PRPS2, PRR29, PSTPIP1, PSTPIP2, PTAFR, PTCHD3, PTGER3, PTGS2, PTMA, PTN, PTPN22, PTPN6, PTPN7, PTPRC, PTPRJ, PTPRO, PTX3, PVALB, PXK, RAB44, RAC2, RALY, RAPSN, RASAL3, RASGRF1, RASGRP1, RASSF2, RASSF5, RBM43, RBPJL, REG1A, RGS1, RGS13, RGS18, RHOH, RIN3, RIPK1, RNASE6, RNF115, RNF180, RNF213, RNF24, RP9, RRM2, RSAD2, RUBCN, RUBCNL, RUNX3, S100A12, S100A14, S100A16, S100B, S1PR4, SACK1G, SAMD9L, SAMHD1, SAMSN1, SARAF, SASH3, SATB1, SBK2, SBNO2, SCD, SCN1A, SCN2A, SCN9A, SCNN1A, SCNN1D, SELE, SEMA6B, SERPINB1, SERPINB2, SERPINE2, SETX, SFN, SH2D1A, SH2D6, SH3BP1, SHC4, SHTN1, SIGMAR1, SKAP1, SLA, SLA2, SLBP, SLC10A2, SLC13A2, SLC15A1, SLC15A2, SLC1A6, SLC1A7, SLC22A3, SLC22A7, SLC25A25, SLC26A9, SLC2A6, SLC2A9, SLC35F2, SLC46A2, SLC4A5, SLC51A, SLC5A1, SLC5A10, SLC7A10, SLC8A1, SLC9A3, SLC9A5, SLCO4C1, SMOC2, SMTN, SNCA, SNPH, SNTG1, SNX10, SOCS1, SOCS3, SOWAHC, SP1, SPI1, SPIC, SPINK2, SPIRE2, SPON2, SPP1, SSTR5, ST8SIA4, STARD5, STAT1, STAT2, STAT4, STEAP3, STEAP4, STING1, STMN2, STOML1, STX5, SUCNR1, SUSD2, SUSD3, SYK, SYNGR3, SYPL1, SYT4, SYTL5, TACR1, TACR2, TAGAP, TAP1, TAPBP, TAPBPL, TARP, TAT, TBX18, TBX22, TBXAS1, TCEA3, TCF7, TCIRG1, TEX12, TFEC, TGM3, THEMIS, THEMIS2, TIMD4, TLR3, TLR4, TLR7, TM4SF19, TMEM123, TMEM154, TMEM156, TMEM168, TMEM61, TMPRSS9, TMSB15B, TNFAIP3, TNFRSF14, TNFRSF18, TNFRSF21, TNFRSF25, TNFRSF4, TNFRSF6B, TNFRSF8, TNFSF13B, TNFSF4, TNFSF8, TNIP2, TNIP3, TOX2, TOX3, TPD52L1, TPH1, TRAF1, TRAF3, TRAF5, TRAFD1, TRANK1, TRAT1, TREM2, TRIM25, TRIM58, TRIM9, TRPM3, TRPM5, TSHB, TSPAN8, TTC24, TTC31, TUBB, TUT4, TXNRD1, UBASH3A, UBE2L6, UBE2T, UBXN11, UHRF1, UNC5A, USP13, USP35, VCAM1, VIPR2, VMP1, VNN2, VRK1, VWC2, VWC2L, WDFY2, WNT7A, XCL1, XG, ZAP70, ZC3HAV1, ZNF831, ZNFX1, ZP1, ZPLD1, ZYX
Column: 705_2021_5322_MOESM2_ESM.xlsx-Sheet1-Gene_Symbol
Caption: Supplementary file2 (XLSX 51 KB)

Genes (8): ADAP2, ARHGAP15, FAM81A, FBXW10B, FCN2, GPR171, MYH15, TBX21
Column: 705_2021_Article_5322.nxml--Gene
Caption: the RT-qPCR results, indicating that the RNA-seq results were indeed reliable (Tables 8 and **9**)  Expression levels of DEGs selected for RT-qPCR in tracheal samples of the Ross experimental groups compared to their control groups. Numbers in parentheses indicate SDRoss experimental group-1TBX21TLR1BGPR171ADAP2ARHGAP15FAM81AAHR2MYH15CDRT1FCN2

Paper: PMC8723822
